Source: Rummagene, which extracts columns of genes from supplementary tables. Genes are given as human symbols even where the study used another organism, and not in the table's order.

Genes (96): ACTA2, ACTG2, ADAMTS5, ADAMTS6, ADH1B, ARHGAP20, ATRNL1, BMP5, BRINP3, CALD1, CCBE1, CCND1, CDKN1C, CFL1, CKB, CNN1, COL23A1, COL4A1, COL4A2, COL4A5, CRIP2, DACH2, DCN, DES, DMD, DSTN, ELN, EYA4, FLNA, FOXF1, GPC3, GREM2, HHIP, HTRA1, IGF1, IGFBP5, ISM1, ITGA9, KLHL23, LIFR, LPP, LRIG1, LRRC17, LTBP1, LUM, MAF, MAP3K20, MEOX2, MTCL1, MYH11, MYL6, MYL9, MYLK, MYOCD, NAV2, NKD1, NLGN1, OLFML3, OPCML, PAG1, PDGFC, PDLIM7, PIEZO2, PLEKHH2, PLPPR4, PLXNA4, PMEPA1, PRKCB, RABGAP1, RCN2, RSPO2, S100A10, SDC2, SELENOP, SEMA3C, SERPINE2, SLC4A4, SMTN, SNAI2, SPARCL1, SULT1E1, SVIL, TACC2, TAGLN, TBX3, TCF21, TGFB1I1, TPM1, TPM2, TPM4, TSPAN18, WNT2, WSB1, ZEB1, ZFHX3, ZNF385D
Column: 41556_2022_1064_MOESM4_ESM.xlsx-16_Extended_Data_Fig_5-Extended_Data_Figure_5

Genes (22): CEBPD, DACH2, ERG, ETS2, ETV5, GLIS3, HIC1, ID4, KLF2, L3MBTL4, LEF1, MAF, MEOX2, NR4A1, PLAGL1, SNAI2, SSRP1, TCF21, TERF1, ZEB1, ZFHX4, ZNF536
Column: 41556_2022_1064_MOESM4_ESM.xlsx-16_Extended_Data_Fig_5-Unnamed_3

Genes (33): DLK1, DLK2, DLL1, DLL3, DLL4, HES1, HES2, HES3, HES5, HES6, HES7, HEY1, HEY2, HEYL, JAG1, JAG2, LFNG, MAML1, MAML2, MAML3, MAMLD1, MFNG, NOTCH1, NOTCH2, NOTCH3, NOTCH4, NRARP, NUMB, NUMBL, POFUT1, POFUT2, RBPJ, RFNG
Column: 41556_2022_1064_MOESM4_ESM.xlsx-16_Extended_Data_Fig_5-

Genes (24): ADAMTS6, BMPER, FGF10, FREM1, GDF10, GREM2, HHIP, HTRA1, IGF1, IL1R1, ISM1, LUM, NOTUM, OGN, OLFML3, PLAT, RSPO2, S100A13, SEMA3C, SEMA3D, SNED1, STC1, WNT2, WNT5A
Column: 41556_2022_1064_MOESM4_ESM.xlsx-16_Extended_Data_Fig_5-Unnamed_9

Genes (24): ADH1B, ALCAM, ALDH1A2, ASPN, BMPER, COL9A3, CPED1, DACH1, DCC, EFNB2, EYA4, GABRG3, GLIS3, IGF1, MARCHF1, NBL1, NKAIN2, NLGN1, RYR3, SFRP1, SFRP2, WNT2, ZBTB16, ZEB1
Column: 41556_2022_1064_MOESM4_ESM.xlsx-16_Extended_Data_Fig_5-Unnamed_12

Genes (23): CEBPD, DACH1, DACH2, ERG, ETV1, GATA6, GLIS3, ID1, ID3, MAF, MECOM, MEOX2, NFIX, PRRX1, RARB, RUNX1, SNAI2, THRB, TOX, TWIST2, ZBTB16, ZEB1, ZNF536
Column: 41556_2022_1064_MOESM4_ESM.xlsx-16_Extended_Data_Fig_5-Unnamed_15

Genes (21): APOE, ASPN, BMP5, BMPER, COL6A6, COL9A3, IGF1, ISM1, LPL, LUZP2, NBL1, PKDCC, PLAT, PRSS23, SEMA3E, SFRP1, SFRP2, THSD7A, TNC, VEGFD, WNT2
Column: 41556_2022_1064_MOESM4_ESM.xlsx-16_Extended_Data_Fig_5-Unnamed_18

Genes (27): ABI3BP, AEBP1, AKT1, CPED1, CYTL1, DOCK3, EYA2, FHL2, FILIP1L, GABRG3, GALNT1, GLT8D2, IGF1, IGF1R, LOXL2, LUM, MMP16, PDGFRA, PIEZO2, PKNOX2, RARRES2, SEMA3D, SLC8A1, TCF20, TNS3, TSPAN2, WFDC1
Column: 41556_2022_1064_MOESM4_ESM.xlsx-17_Extended_Data_Fig_6-Extended_Data_Figure_6

Genes (29): BCL2, BMP4, CCND1, CEBPB, CITED2, CMIP, DDIT4, DUSP1, FOS, FZD1, FZD7, GADD45B, GSN, ID1, ID2, ID3, JUN, JUNB, LEF1, LMNA, MCAM, MIDN, NFE2L2, SMAD3, SMAD7, TGIF1, VEGFA, WNT5A, ZMYND8
Column: 41556_2022_1064_MOESM4_ESM.xlsx-17_Extended_Data_Fig_6-Unnamed_3

Genes (28): ACTA2, BMP4, BMPR1A, BMPR2, CCND1, CHST11, DDIT4, FOS, GADD45B, ID1, ID2, ID3, JUN, JUNB, LEF1, LMNA, MIDN, MIF, SMAD3, SMAD7, SOX9, TBX3, TBX5, TGFB1, TGIF1, VEGFA, WNT11, ZMYND8
Column: 41556_2022_1064_MOESM4_ESM.xlsx-17_Extended_Data_Fig_6-Unnamed_6

Genes (536): ABCC8, ABLIM2, ABTB3, ACADL, ACOT7, ADAM28, ADAMTS3, ADAMTSL1, ADARB2, ADCY1, ADGRF5, ADGRG1, AGBL4, AGER, AGR2, AGRN, AKR1B1, ALPK1, AMPH, ANK2, ANKH, ANKRD29, ANKRD33B, ANOS1, ANXA1, ANXA2, ANXA3, AP3B2, APLP1, AQP4, ARHGAP31, ARHGEF10L, ASCL1, ATP13A4, ATP2A3, ATP6V0B, ATP6V0D1, ATP6V0E2, ATP8A2, AXL, BAALC, BCL2, BEX1, BEX5, BICC1, BICDL1, BIK, BLNK, BLVRB, BMP3, BMPR1B, BRCA2, C16orf89, C1orf122, C5, CA10, CA8, CACHD1, CACNA1A, CACNB2, CACNG4, CADM2, CALCA, CALY, CAMK1D, CAMK2B, CASZ1, CAV1, CAVIN2, CBX6, CCDC28B, CCDC68, CCN2, CD24, CD44, CDH10, CDH12, CDH4, CDHR3, CELSR1, CEP15, CERKL, CFAP299, CFAP54, CFC1, CFH, CFTR, CHN1, CKB, CLDN10, CLDN5, CLDN6, CLIC3, CLIC5, CLIC6, CNIH2, CNKSR3, CNTN3, CNTN6, COL11A1, COL12A1, COL22A1, COL27A1, COL6A1, COL6A2, COTL1, COX17, CPAMD8, CPE, CRACDL, CRLF1, CRMP1, CTNNA3, CTNND2, CXCL17, CXXC4, CYB5R3, CYP7B1, CYTL1, CYYR1, DACH2, DAPK2, DCDC2, DGKB, DHRS3, DIAPH3, DLL1, DLL3, DMD, DNAAF11, DNAH5, DNAH6, DNAJC12, DOCK11, DPP4, DPP7, DRAM1, DSCAM, DSCAML1, DTD1, DTNA, DUSP23, DYNC1I1, EDN3, EFEMP1, EFHD2, ELAVL4, EMID1, ENTREP1, EPDR1, ERBB2, ETV1, EVPL, EYA1, FAM135B, FAM171B, FAM3B, FBLN5, FBN2, FBN3, FBXL15, FGF14, FGFR2, FGFR3, FHOD3, FKBP1B, FMN2, FRAS1, FREM2, FRMD3, FRMD4A, FRMD4B, FSTL1, GABRB2, GABRB3, GALNT17, GAS2, GDF15, GDI1, GJA1, GNAO1, GNG2, GNG4, GOLGA8A, GPC3, GPC5, GPRC5A, GPRIN3, GRIA1, GRIA2, GRIK1, GRIK2, GRP, GSE1, H2AC25, HEPACAM2, HES1, HES4, HES6, HIF3A, HIVEP3, HMGA2, HNF4G, HNMT, HSBP1L1, HSPA2, HTR2C, ID2, IFITM3, IGFBP5, IKZF2, IL1RAPL2, INHBA, INPP1, INPP4B, INSM1, IPCEF1, ISL1, ITGA9, JAM3, KCNB2, KCND3, KCNH6, KCNH7, KCNJ3, KCNJ6, KCNMA1, KDR, KIAA1217, KIF1A, KLHL29, KLK11, KLK12, KREMEN1, KRT18, KRT7, KSR2, LAMA3, LATS2, LDLRAD4, LGALS3, LINGO2, LMO3, LPAR1, LRP2, LRRN3, LSAMP, LYPD6B, MALRD1, MAOB, MAP1B, MAP1LC3A, MAP6, MAPK8IP1, MAPRE3, MCF2L2, MDFIC, MECOM, MGAT4C, MICAL3, MIEN1, MIPEP, MITF, MLLT11, MOB3B, MPPED1, MPPED2, MPZL2, MS4A8, MTSS1, MTTP, MXRA8, MYADM, MYL9, MYO3B, MYOF, NABP1, NALF1, NAV1, NAV3, NAXE, NCKAP5, NDRG1, NECTIN4, NEDD4L, NEK10, NENF, NEURL1, NEXMIF, NFATC2, NFIA, NGF, NIBAN1, NKAIN2, NNAT, NOL4, NOTCH1, NOTCH3, NPAS2, NPNT, NRK, NRXN1, NTHL1, NTN1, OCIAD2, OLFM3, OLFML3, OSBPL10, OTUD7A, OTULINL, P3H2, PAK3, PAK5, PALMD, PAPSS2, PCBP4, PCDH15, PCDH7, PCSK1, PCSK1N, PCSK2, PDE1A, PDE1C, PDE4B, PDGFC, PDGFD, PDLIM4, PDPN, PDZRN3, PEX5L, PGAM2, PGBD5, PGCKA1, PHC2, PIEZO2, PKHD1, PKNOX2, PLA2G4A, PLBD1, PLCB1, PLCE1, PLCH1, PLEKHA6, PLEKHB1, PLEKHG3, PLPP2, PLXNC1, PODXL2, POLR3GL, PPARGC1A, PPM1E, PPP1R14B, PPP1R3B, PPP4R4, PRAG1, PRICKLE1, PRKACA, PRKG1, PROSER2, PROX1, PRSS35, PRUNE2, PSD, PTPN14, PTPRD, PTPRN, PTPRN2, QPCT, RAB26, RAB27B, RAB3B, RAB40B, RANBP17, RARB, RASD1, RASSF6, RASSF9, RBFOX1, RBM38, RBMS2, RBMS3, RBPMS, REST, RETREG1, RFK, RFX2, RGS16, RGS17, RGS7, RIC3, RIMS2, RNASE1, ROBO2, RP1, RPRM, RTN1, RUNX1, S100A14, SACK1B, SCD5, SCG2, SCG3, SCG5, SCGB3A2, SCGN, SCN3A, SCN8A, SCNN1A, SCUBE2, SDC1, SEC11C, SECISBP2L, SEMA3A, SEMA3C, SERPING1, SEZ6L2, SFTPB, SGIP1, SHANK2, SHH, SHISA9, SHROOM4, SIPA1L2, SLC16A9, SLC1A2, SLC22A3, SLC27A6, SLC29A1, SLC35F3, SLC38A11, SLC44A5, SLC8A1, SLCO3A1, SLITRK6, SMAD6, SMIM22, SMO, SMPD3, SNAP25, SNCA, SNCAIP, SORBS2, SORCS1, SPAG17, SPARC, SPEF2, SPTLC3, SPTSSB, SRM, SRRM3, SRRM4, SSTR2, ST18, STK32A, STK40, STMN2, STMN3, STOM, STXBP5L, SUSD4, SV2C, SYN3, SYP, SYT1, SYT11, SYT14, SYT16, SYT4, TAGLN2, TAGLN3, TCEAL5, TCEAL7, TCERG1L, TCF7L1, TEAD3, TENM2, TENM3, TFF3, THBS1, THRB, THSD4, TLL1, TLN2, TLR5, TMEM163, TMEM176A, TMEM176B, TMEM178A, TMEM178B, TMEM51, TMEM63A, TMEM98, TMOD2, TMPRSS2, TNFRSF19, TNIK, TOX3, TPBG, TRMT9B, TRNP1, TRPC6, TSHZ2, TTC39A, TUBA1A, TUBB2A, TUBB2B, TYRO3, UCHL1, UCP2, UNC13C, UNC5D, UNC79, UNC80, USP54, UTRN, VASP, VEGFB, VEGFC, VEPH1, VSTM2L, WDHD1, WDR17, WDR91, WIF1, WSB2, WTIP, WWC2, XKR4, YAP1, YWHAH, ZFP36L2, ZMAT4, ZNF385B, ZNF608, ZNF69, ZNF804B
Column: 41556_2022_1064_MOESM4_ESM.xlsx-18_Fig_5-Figure_5

Genes (85): ABCC8, ADAMTSL1, ANK2, ANOS1, ANXA2, ANXA3, ASCL1, BEX1, BMP3, BMPR1B, CACNA1A, CACNB2, CACNG4, CD24, CDHR3, CELSR1, CFTR, CKB, CLIC6, COL12A1, COL27A1, CPE, CRLF1, CXXC4, CYTL1, DCDC2, DMD, DSCAM, EYA1, FAM135B, FGFR2, FREM2, GALNT17, GDF15, GNAO1, GNG2, GPC5, GPRIN3, GRP, GSE1, HEPACAM2, HES1, HES4, HES6, HNF4G, HTR2C, ID2, IGFBP5, KCNB2, KIAA1217, MECOM, NDRG1, NEDD4L, NIBAN1, NKAIN2, NRXN1, OCIAD2, OLFML3, P3H2, PCSK1N, PLPP2, PTPN14, PTPRD, PTPRN2, RAB26, RGS7, RIMS2, RTN1, SCGB3A2, SEC11C, SEMA3C, SHANK2, SLC44A5, SNCAIP, SSTR2, TCF7L1, TFF3, THRB, TLL1, TNFRSF19, TOX3, UTRN, WWC2, YAP1, ZMAT4
Column: 41556_2022_1064_MOESM4_ESM.xlsx-18_Fig_5-Unnamed_2

Genes (43): ASCL1, CREB5, DACH1, DACH2, ESRRG, ETS2, ETV1, GRHL1, GRHL2, HES1, HES4, HES6, HIVEP3, HMGA2, HOPX, ID2, IKZF2, INSM1, IRX1, IRX2, MEF2C, MITF, MYCL, NFATC2, NFIX, NKX2-2, NR2F2, PROX1, RARB, RFX6, RUNX1, SALL4, SATB1, SETBP1, SOX11, ST18, TBX1, TCF7L1, THRB, TOX3, ZNF385B, ZNF521, ZNF84
Column: 41556_2022_1064_MOESM4_ESM.xlsx-18_Fig_5-Unnamed_6

Genes (41): ASCL1, DLK1, DLK2, DLL1, DLL3, DLL4, GHRL, GRP, HES1, HES2, HES3, HES5, HES6, HES7, HEY1, HEY2, HEYL, JAG1, JAG2, LFNG, MAML1, MAML2, MAML3, MAMLD1, MFNG, MYCL, NEUROD1, NOTCH1, NOTCH2, NOTCH3, NOTCH4, NRARP, NUMB, NUMBL, POFUT1, POFUT2, RBPJ, REST, RFNG, SCGB3A2, YAP1
Column: 41556_2022_1064_MOESM4_ESM.xlsx-18_Fig_5-

Genes (58): ANXA2, ASCL1, ASPM, BIRC5, BRINP3, BRIP1, CARTPT, CCNB2, CCSER1, CDC20, CDH19, CENPF, CENPK, CHGA, CNTNAP2, DBH, DIAPH3, DLL3, EML5, ETV1, FOXD3, FXYD1, GAL, GAS7, GFAP, GINS2, IL1RAPL2, KCNQ5, LRRTM4, MKI67, MPZ, NOS1, NRG1, P2RY1, PCNA, PCSK1N, PENK, PHOX2B, PLP1, PNMT, PRDM12, PRPH, PTPRZ1, RTN1, S100B, SOX10, STMN2, STMN4, SYT1, TH, TOP2A, TRPV1, TUBB3, TYMS, UBE2C, VIP, VWDE, XKR4
Column: 41556_2022_1064_MOESM4_ESM.xlsx-19_Extended_Data_Fig_7-Unnamed_1

Genes (13): ACHE, CACNA1B, CACNA1C, CAMK2B, CAMK4, CHRM2, CHRM3, CHRNA3, CHRNA7, GNAO1, GNG3, GNG4, KCNQ5
Column: 41556_2022_1064_MOESM4_ESM.xlsx-19_Extended_Data_Fig_7-Unnamed_6

Genes (36): AFF3, ASCL1, BCL11B, BNC2, CREB5, CUX2, ETS1, FOXD3, GATA3, GLI3, HAND2, HES1, HMGA2, ID3, ID4, INSM1, ISL1, JAZF1, MEF2C, MEIS3, MYT1, NR2F2, NR3C1, PHOX2A, PKNOX2, SAMD11, SETBP1, SOX10, SOX5, SOX6, TBX20, TCF7L1, TFAP2A, TLX2, ZBTB18, ZFP36L1
Column: 41556_2022_1064_MOESM4_ESM.xlsx-19_Extended_Data_Fig_7-Unnamed_12

Genes (81): ACOXL, ADAMTS6, ADAMTSL1, ANOS1, ANXA1, AQP4, AQP5, ASCL1, ASPM, BIRC5, CCN2, CCNB2, CDC20, CDH1, CENPF, CHGA, CIMIP1, COL9A3, CRY1, DIAPH3, DNAH11, DNAH12, EPCAM, ETV5, FGF20, FOXJ1, GHRL, GPRC5A, GRP, H1-1, HELLS, HEPACAM2, HOMER1, HOPX, IL1RAPL2, KCNB2, KRT17, KRT5, LRRC36, MKI67, MYO5A, NAMPT, NCKAP5, NDNF, NEGR1, NFKBIA, NKAIN2, NRG1, NRXN1, PCNA, PDPN, PTPRN2, RALYL, ROR1, RSPH1, SAMD4A, SCGB1A1, SCGB3A2, SFTPC, SGPP2, SLC4A4, SMOC2, SNTN, SOX2, SOX9, SPARC, SYT1, TENM2, TESC, TFF3, THSD4, TLL1, TOP2A, TOX3, TP63, TPPP3, TPX2, TYMS, UBE2C, UNC13C, ZMAT4
Column: 41556_2022_1064_MOESM4_ESM.xlsx-20_Extended_Data_Fig_8-Unnamed_1

Genes (19): CREB5, F3, FHL2, FRMD5, ITGA2, ITGAV, ITGB6, ITGB8, KRT17, LAMC2, LBH, MACC1, NCEH1, PTGS2, PTPRE, QSOX1, SCD5, SPSB1, TACSTD2
Column: 41556_2022_1064_MOESM4_ESM.xlsx-21_Extended_Data_Fig_9-Extended_Data_Figure_9

Genes (22): CCND1, FGF10, FGF9, FGFR2, FOS, GADD45B, HES1, HOOK2, ID1, IER3, JUNB, MYC, PIM1, SMAD3, SOX9, TBX3, TGFB1, TGIF1, TP53, TRAF4, ZFP36, ZMYND8
Column: 41556_2022_1064_MOESM4_ESM.xlsx-21_Extended_Data_Fig_9-Unnamed_4

Genes (45): ABCC8, ADARB2, AFF3, AMPH, ARHGEF26, ASCL1, CALCA, CD9, CDHR3, CFC1, COL12A1, COXFA4L2, ERBB4, EYA4, FREM1, GCNT2, GHRL, GPM6A, GRP, ITPR1, KLK12, KRT7, LHFPL6, LINGO2, LRRTM4, NKX2-2, NRXN3, OLFML3, PIEZO2, RALYL, RFX6, RPRM, RTN1, SEMA3A, SH3GL3, SSTR2, ST6GALNAC5, SV2C, SYT1, TENM3, THSD4, TMEM132C, TMEM176A, TSHZ2, VSTM2L
Column: 41556_2022_1064_MOESM4_ESM.xlsx-21_Extended_Data_Fig_9-Unnamed_7

Genes (109): AGR2, ANLN, AP2S1, AQP9, ASPM, ATP5PD, C1QA, C1QB, C1QC, CADM1, CALCRL, CAMK4, CCL3L1, CCL4L2, CCR7, CCSER1, CD163, CD19, CD247, CD34, CD38, CD3D, CD3E, CD3G, CD5, CD79B, CD8A, CENPF, CLEC10A, CLEC4C, CLEC9A, CPA3, CSTA, CTSL, CXCL2, DNAAF1, DNM3, EBF1, ELANE, ENPP3, FCGR3B, FCN1, FOLR2, FSCN1, GATA3, GP9, GPAT3, GZMA, H4C8, HDC, HLA-DMA, HLA-DPA1, HLA-DPB1, HLA-DQA1, HLA-DQB1, HLA-DRA, HLA-DRB1, IER5, IL1A, IL1R1, IL23R, IL33R, IL7R, ITGA2B, KEL, KIT, KLRB1, KLRD1, KLRF1, LEF1, LRRK2, LTB, LTBP1, LYVE1, MCOLN2, MERTK, MGLL, MKI67, MME, MPO, MS4A1, MYB, NCR1, NKG7, NRP2, PBX1, PCNA, PF4, PPBP, PRSS57, PTPRC, RAB27B, RNASE2, S100A12, S100A8, S100A9, SAMD3, SELENOP, SKAP1, SPP1, STAP1, TENT5A, TNF, TNFAIP6, TOP2A, TUBB1, USPL1, VCAN, VPREB3
Column: 41556_2022_1064_MOESM4_ESM.xlsx-22_Suppl_Note_Fig_1-Unnamed_1

Genes (73): ADGRB3, ADM, ASPM, BIRC5, CA4, CA8, CCL2, CCL21, CCNB2, CDH11, CDH5, CEBPD, CENPF, CHRM3, CLIC5, COL15A1, CPE, CXCL12, CXCR4, DIAPH3, DKK2, EFNA5, EMP1, EYS, FGF13, FOXP2, GJA4, GJA5, GMFG, HBEGF, HDAC9, HPGD, HSPA12B, IGFBP3, IL32, IL7R, KHDRBS2, KIT, LHX6, MGP, MKI67, NTRK2, NUSAP1, ODC1, PCNA, PDE3B, PECAM1, PLVAP, POSTN, PRICKLE2, PRND, PROX1, PTX3, RAMP3, RELN, RGCC, RGS6, S100A3, SAMD4A, SGK1, SOSTDC1, ST8SIA6, THBD, TK1, TLL1, TMEM100, TOP2A, TPST2, TYMS, UBE2C, UNC5B, VCAM1, ZWINT
Column: 41556_2022_1064_MOESM4_ESM.xlsx-23_Suppl_Note_Fig_2-Unnamed_1

Genes (50): AQP1, ARGLU1, ARL15, CA4, CALCRL, CAVIN2, CXCL12, DIAPH2, DKK2, EFNB2, ELN, EXOC6, EYS, F2R, FBLN5, FBN1, GJA4, HPGD, HSPG2, INSR, JAG1, JAG2, LTBP4, LXN, MECOM, MET, NID2, PDE4D, PIK3C2B, PLCG2, PREX2, PRND, RAPGEF1, RGCC, RPL10A, RPL3, RPL37, RPS2, S100A10, SEMA3G, SERPINE2, SOX5, SOX6, SRGN, SRP14, THSD7A, TMEM100, TSPAN2, UNC5B, VEGFC
Column: 41556_2022_1064_MOESM4_ESM.xlsx-23_Suppl_Note_Fig_2-Unnamed_5

Genes (21): BCL6B, CEBPD, EBF1, GATA6, HES4, HEY1, HIC1, HOPX, KLF12, LHX6, MAF, MAFB, NFKB2, NR2F2, NR5A2, PRDM16, RELB, SMAD1, SMAD6, SOX5, SOX6
Column: 41556_2022_1064_MOESM4_ESM.xlsx-23_Suppl_Note_Fig_2-Unnamed_9

Genes (23): CCL2, CETP, COL15A1, COL18A1, CTHRC1, CXCL12, DKK2, EDIL3, EDN1, EYS, FBLN5, GPX3, IGFBP3, IL1R1, IL32, LTBP1, NID2, NRG3, PCSK6, PLAT, POSTN, SERPINE1, SERPINE2
Column: 41556_2022_1064_MOESM4_ESM.xlsx-23_Suppl_Note_Fig_2-Unnamed_13

Genes (30): ACSL1, AGER, ARX, ASCL1, CALCA, CLDN5, COL1A2, DPP10, EPCAM, ETV5, FOXJ1, GHRL, GRP, HIVEP2, MSLN, NKX2-1, NKX2-2, PCSK1, PIEZO2, PROX1, RFX6, SCGB1A1, SCGB3A2, SFTPC, SOX2, SOX9, SST, TAGLN, TP63, VSTM2L
Column: 41556_2022_1064_MOESM4_ESM.xlsx-31_SCRINSHOT_probes-Gene_Name

Paper: PMC9928586 (part 3 of 3)
